Paper: PMC8783709
Source: Rummagene, which extracts columns of genes from supplementary tables. Genes are given as human symbols even where the study used another organism, and not in the table's order.

Column: DM2022-1909196.nxml--mRNA
Caption: 0.05. We found eight lncRNAs, three miRNAs, and twenty mRNAs significantly associated with RFS (**Table 3**)  Thirty-one RNAs associated with prostate cancer survivalARSDCNN3CRISPLD2CYP27A1GAS6GCATHSPB8MT1XPGM5PKP3PTGDSPVRL2RASL12SEPT7SH3BGRLSPOCK3SSR4TTLL12ULK3ZG16B
Genes (20): SH3BGRL, ZG16B, NECTIN2, PKP3, TTLL12, PTGDS, ULK3, SEPTIN7, GCAT, ARSD, CYP27A1, CRISPLD2, SPOCK3, PGM5, CNN3, HSPB8, RASL12, GAS6, MT1X, SSR4
